Source: Rummagene, which extracts columns of genes from supplementary tables. Genes are given as human symbols even where the study used another organism, and not in the table's order.

Genes (13): MT-CO1 MT-ND3 MT-CYB MT-ND4 MT-CO2 MT-ND6 MT-ND5 MT-ND1 MT-CO3 MT-ND4L MT-ATP8 MT-ATP6 MT-ND2
Column: 12862_2017_Article_987.nxml--Unnamed_0
Caption: We implemented the fast and accurate method, FastMG [**1**]  The number of sequences of 13 mt proteins for metazoan, vertebrate, and invertebrate datasetsProteinATP6ATP8COX1COX2COX3CYTBND1ND2ND3ND4ND4LND5ND6Total

Paper: PMC5469158
